Paper: PMC11726424
Source: Rummagene, which extracts columns of genes from supplementary tables. Genes are given as human symbols even where the study used another organism, and not in the table's order.

Column: TPG2-18-e20413.nxml-TABLE_2-DAPC; TPG2-18-e20413-s003.xlsx-Genotype_List-DAPC
Genes (5): C2, C3, C4A, C5, C6
